Paper: PMC9618025
Gene lists read by software from the paper's tables and supplementary files (Rummagene). Names were converted to human gene symbols, whatever the organism studied; row order is not kept.

Column: 42003_2022_4130_MOESM4_ESM.xlsx-Fig2-Unnamed_2
Caption: in Supplementary Figure 2 (Figure S2a-S2o). Source data underlying the graphs is presented in **Supplementary Data**  Supplementary Data
Genes (13): TRPC1 TRPV4 STIM1 TRPC7 ORAI1 TRPC4 TRPV2 TRPC6 TRPV1 TRPV5 TRPV6 TRPC5 TRPC3
